Gene lists read by software from the paper's tables and supplementary files (Rummagene). Names were converted to human gene symbols, whatever the organism studied; row order is not kept.

Genes (8): ERBB2 CD33 ROBO1 CD7 TNFRSF17 FOLH1 CD22 CD19
Column: main.nxml--Target
Caption: clinicaltrials.gov evaluating the safety and efficacy of CAR-NK cells in cancer patients (summarised in **Table 2**)  CAR-NK cell clinical trialsCD19CD33CD7MUCIHER2NKG2DLNRBCMAROBO1CD22MesothelinPSMACD19/CD22

Paper: PMC7452675
